Paper: PMC9774539
Source: Rummagene, which extracts columns of genes from supplementary tables. Genes are given as human symbols even where the study used another organism, and not in the table's order.

Column: antioxidants-11-02341.pdf-1-Unnamed_0
Genes (8): ATF6, IL6, CXCL5, GAPDH, ICAM1, DDIT3, ATF4, CCL2
